Paper: PMC6633917
Gene lists read by software from the paper's tables and supplementary files (Rummagene). Names were converted to human gene symbols, whatever the organism studied; row order is not kept.

Column: NIHMS1514494-supplement-Sup.xlsx-Supplementary_Table_1-Description
Caption: chordoma cell lines, but not to 125 non-chordoma cancer cell lines (Fig. 1b and **Supplementary Table 1**)
Genes (10): TBXT, CDK7, ERBB2, CDK12, CDK9, EGFR, RPS11, RPS19, RPL23, CDK13

Column: NIHMS1514494-supplement-Sup.xlsx-Supplementary_Table_2-annotated_target_s
Caption: chordoma cell lines, but not to 125 non-chordoma cancer cell lines (Fig. 1b and **Supplementary Table 1**)
Genes (143): HMGCR, DPP4, PSMB5, PTP4A3, FLT3, CERK, BCL2L1, XIAP, PKM, HDAC8, ACAT1, UGCG, P2RX7, HDAC3, PPID, ALK, SLC5A1, TSPO, MTOR, TYMS, NR3C1, BCL2, POLA1, JAK2, CPT1A, MAPK14, CDK7, SPHK1, TP53, BTK, AURKB, RHOA, SYK, SIRT1, ARF1, DNMT1, WEE1, BCL2L10, RRM1, IGF1R, KDM1A, USP7, TRPV4, CTSL, RARA, SIRT2, PLD2, S1PR1, TRPC6, GPX4, PAK4, KIF11, FAAH, HSP90AA1, HDAC6, EGFR, PIK3CG, PICK1, TXN, RARB, CASP3, HNF4A, HDAC1, BRAF, NR1D1, TTK, MDM2, ATM, RARG, EHMT2, SRD5A2, WRN, VCP, S1PR3, ARFGAP1, GLS, RIPK1, AKT1, PIK3CA, RAD51, IDH1, MCL1, PLAUR, PRKCB, DHFR, BAX, PRKDC, IKBKE, GSK3B, AXL, DNM1, HRH2, TERT, CYP17A1, UBA1, MAP3K8, PIK3CB, SRC, TOP1, KLF5, ABCG2, CNR2, NCEH1, ATP6V0A1, BIRC5, SCARB1, CDK9, ATP5MGL, LYPLA1, XPO1, EZH2, TGFBR1, ADORA2A, NR1H4, CXCR2, IKBKB, MET, EP300, MEN1, STAT3, PLK1, DRD2, TNKS, SMO, FNTA, VDR, F2R, PDK2, NAMPT, TOP2A, MGMT, TACC3, TASP1, BRDT, KPNB1, USP14, AHR, CRBN, CA9, NAE1, PTGS2, PIK3CD, PTK2

Column: NIHMS1514494-supplement-Sup.xlsx-Supplementary_Table_5-Overlapping_genes
Caption: chordoma cell lines, but not to 125 non-chordoma cancer cell lines (Fig. 1b and **Supplementary Table 1**)
Genes (565): KCNT2, S100A2, USP24, VPS37C, EVA1C, ANKS1A, POLR3GL, SMAD3, OLFML2A, THRB, ITGA6, PRELP, DUSP22, EGF, PRKCH, DUSP1, COLGALT2, TEX2, TPRG1, TBC1D8, FBLIM1, ITGA3, TGFB2, C1QTNF3, GJA1, TANC1, SLAMF1, SYNE3, SND1, SAP30BP, KLF5, TES, SLC25A37, RUNX2, LMNA, MAGI2, TRIM16, PTGER4, PHLDB1, KLRK1, COBLL1, GNG7, SOX5, GPC6, SORBS2, DPP6, RAB20, NBPF9, NINJ2, RAPGEF1, SNAI2, SEMA3E, HEXIM2, SDC2, PPP1R12B, MAP3K4, EPS8, RCAN3, CD44, RCC2, MTCL1, ARHGAP40, UBR4, PTPA, IL38, HDAC9, LOXL2, ARHGEF17, IGF1R, TM4SF18, NEDD9, DOCK11, GRIK4, LYST, MLIP, UQCC1, WWC2, MET, PATJ, CD28, GREM2, ST3GAL1, RAPH1, DLC1, TGIF1, MFGE8, RIN2, MAK, RPH3AL, PALLD, NIBAN2, WWTR1, MBP, SPTBN1, MYO16, EHD4, NTN4, SERPINH1, ANXA2, FHIT, LTBP1, YTHDC1, PPP3CA, SCARA5, NFIX, CAPN2, ALPK2, MSL2, FSTL1, ZNF608, BRI3, FHAD1, MAP4K4, MACROD2, AOAH, SERINC5, AKAP6, SPIDR, DPP4, UBE2H, ARHGAP35, LRIG3, CHD6, NAV1, CCDC141, FN1, FBXL13, GALC, KCND2, RHBDD1, ZC3H7A, KCNMA1, FANCC, SYNPO, CA3, PTTG1IP, PAG1, FIGN, MGST1, COL16A1, DGKB, C1orf198, ZHX2, CSGALNACT1, ARID3B, DIDO1, TIAM2, ETV1, RFTN2, ARSJ, SCNN1A, BCL2L1, PLEKHH2, BACH2, PPP1R3C, RALGPS1, CAV1, WEE1, TSEN15, EPG5, MYO18A, PDE4D, DNAH9, PRLR, EHD3, ATP1B1, TXNRD1, ASXL1, TRIO, CAMTA1, CA12, ID4, CDH8, PTPRR, DPT, PDE4B, SAV1, DPYSL2, C8orf34, ZDHHC7, DCLK2, CTIF, ANK3, CPEB2, ZFHX3, CFAP20DC, AFAP1, RBMS1, ERC1, TM4SF4, ZMIZ1, SHROOM3, TNFSF8, INPP4B, SERPINE1, KLF6, RUSC2, TRPS1, LGALS3, LAYN, CREB3L2, NPAS3, CITED2, ANP32A, MYLK, GFOD1, ZNF366, KANK1, CCDC25, DENND2B, SPTAN1, CAMK2D, ZNF385D, TM4SF1, CHCHD6, ATP8B4, SH3RF2, NFATC2, ARID1B, MAN2A1, EDIL3, DST, INF2, PDE6A, HIPK2, EPHA2, AFF1, JPH2, EFR3A, FRMD6, TNXB, RNASE1, TUFT1, ATP2B4, ABLIM3, KRT18, C11orf68, ARHGAP31, TCAF2, ADAMTSL4, ESYT2, MYOF, HOPX, EGFR, ASPH, GALK2, FLNB, TNS3, CAPZB, WWP2, TMEM209, IRF2BPL, TTC7A, UBC, GSAP, RBMS2, MBNL2, FOSL2, ASIC2, CHRM2, CLPTM1L, ADAMTSL1, RAB3B, FOXA1, EFEMP1, PRKAG2, APP, TACSTD2, ITK, NMNAT2, CSMD3, CDK14, PHLDA3, EFNA5, BCAS3, ABI3BP, ID3, SLC22A23, SHROOM2, APBB2, NOD1, AHNAK2, NEK7, KRT8, BRD2, LAMB1, CAMK1D, LMX1A, DLGAP1, ATP9A, RHOB, PTN, AMOTL2, KALRN, PRDM13, ACAN, FOXD1, EXOC2, HDGF, MACC1, IL6, SPATS2L, CPQ, OGDH, GPRIN3, L3MBTL4, ADAM23, HAPLN1, ADCY9, TMEM164, ARHGAP26, CAVIN1, SEMA3A, BCL9L, MAP3K7CL, NEIL3, PLXNA2, AHNAK, CPVL, EHF, EGFLAM, MTURN, AGFG2, EMP1, HSF2BP, YPEL2, PPEF1, ZBTB7B, ROCK2, WSB2, SOX9, MSANTD3, SMURF1, TRAM2, PTK2, TCF7L2, ZFP82, PSG2, CCNG2, TPM1, TNRC18, LBH, CUEDC1, TGFA, NNMT, ATP6V1B2, TSPAN7, PLA2R1, MSGN1, RPS6KA2, DOCK2, MCC, RBKS, SMG9, SSH1, PLOD2, ZEB2, PLCB4, BMF, MYH9, KIAA0513, SEMA5A, AGA, CDC25B, CLEC16A, PRR5L, CMKLR1, ANXA1, SMYD2, ENC1, KCNQ3, PKM, CDK6, CUBN, NAV2, PODXL, DNM3, PLEKHA1, ECRG4, UBE3D, RARA, USH2A, PEX14, AFF3, BHLHE41, ZC3H4, GDA, PTPN12, TXNIP, AKT3, AXL, SLC25A21, RAPGEF2, CYP11A1, HIVEP3, CDH10, SLC44A1, PTK2B, CPEB4, RND3, PXK, AGK, MDFIC, CCDC80, ASAP1, GNG12, NALF1, ATOH8, NID2, SLC15A5, GALNT3, MEF2D, SNTG1, PBX1, ITGA1, WFDC3, CIC, FLRT2, CXXC5, MPP4, CDA, PXN, GSG1, KRT19, PARD3B, PPM1H, NR3C1, ASAP2, TOM1L2, VANGL2, GALNT17, TPM4, SH3TC2, LIMCH1, CNOT4, MAP3K14, ARID1A, EXT1, MACF1, GALNT10, MYT1L, MMP20, CRIM1, SAMD4A, B4GALT5, ATP10A, TBC1D15, SMURF2, ADAMTS16, VPS53, MAML2, AKR1B10, PDE4DIP, NFE2L1, MYO9B, ZNF532, PDXK, ID2, ENO1, NRP2, ZNF217, SALL3, LMO3, PSG7, MRGPRX3, ALCAM, VXN, PLSCR2, FMNL2, DAPK1, HTR4, SASH1, MGLL, MSI2, RIPK4, FHDC1, CDKN2C, PRRX2, CLMN, ETS1, DISP1, RAPGEF5, PSG11, RAD51B, C1orf116, NKAIN2, IFFO2, TPD52L1, CAPG, LAMC1, KCNK2, HLCS, LGR5, MALT1, DDAH1, COL6A3, FEZ2, ANKFN1, HSPB3, CAB39L, TBXT, SPTLC3, NUP205, TMEM232, KIRREL1, CX3CR1, TBC1D1, BRD4, ALDH3B1, CPA5, ANTXR1, TNFRSF1A, ME3, HTR1D, ZMYND8, DDR2, SAMD12, STK3, TRIB2, RHEB, ABLIM1, DNAAF9, GRM5, SGIP1, BTD, ITPR2, THADA, VPS13D, C4orf51, GTF2IRD1, RHOBTB3, CCN2, SPECC1L, RASGRF2, CD109, SKAP2, SYTL2, SGK1, CHST3, RBMS3, ABCG8, LRRFIP1, AOPEP, ACACA, BHLHE40, IRF2BP2, FAM222B, PTPRD, NRIP1, MYH15, HSPG2, HPS4, PDE1A, NIN, ACTN4, S100A10, TMEM100, CHN1, INO80C, HK2, MRGPRX4, MALL, PPFIBP1, PAWR, ARHGAP23

Column: NIHMS1514494-supplement-Sup.xlsx-Supplementary_Table_5-Proximal_genes
Caption: chordoma cell lines, but not to 125 non-chordoma cancer cell lines (Fig. 1b and **Supplementary Table 1**)
Genes (238): CD84, ADSS1, CTSL, NAV2, FGF1, CXCL1, ETV1, TCF7L2, PHLDA1, GSG1, ABCG5, PSG11, PCTP, STK38L, GFOD1, CSTB, STXBP1, SCARB1, ALDH4A1, FEZ2, PDE4DIP, LYL1, DST, HAAO, CCNC, GPR143, DFFA, LRRC4C, RHOF, KCNK2, GLE1, TM4SF18, SLC17A5, ITGB1, ANK3, DRC3, NOB1, CD59, SLC26A2, RAPH1, NR6A1, FIGN, ABI3BP, SSMEM1, GZMB, TARBP1, CYFIP2, CCDC33, TERT, PTGFRN, COL5A2, EMP1, TOMM7, AKR1B15, CA2, CPLANE1, NT5DC3, RRP1B, HEXB, TGFA, EFHD2, NAA20, COX4I2, PML, OSER1, ADIG, TIAM2, CPEB2, SALL4, PRR5L, GNLY, MBNL2, SCRG1, NFATC2, STXBP5, VPS37A, CD44, ZSWIM6, AKR1B1, TANK, SNX16, CELA3B, POU3F3, TRIL, HAUS8, CXCL8, PDE4B, TSEN15, SLC13A1, C5orf47, SPTBN5, IGFBP2, CLEC18A, ITGB6, LUZP1, TUFT1, ASAP2, YTHDC1, TRIM73, GGCT, NT5E, LGALS3, DYNC2I1, FAF1, ATP2B4, TANC1, IL7, SCGB1A1, NDRG1, R3HCC1, ASPH, SAE1, NCMAP, NABP1, KRT80, HACL1, PTPRB, PSG5, BCL10, SH2D6, E2F2, ME3, TM4SF1, LRRC17, SPATA9, TRIM35, FAM135B, TES, KRT18, TPX2, FSTL1, NARS2, HUNK, ALPK2, EGF, APPL2, MACF1, FLNB, RBMS3, AMACR, FLRT3, MAP3K4, DNAH9, CMKLR1, COBLL1, MRPS23, ST8SIA2, ARHGAP23, MRPL33, CAVIN2, CCDC80, OMA1, PPFIBP1, GNAI1, COL8A1, KLF10, NPAS2, MYOZ3, NEDD9, PLOD2, CAV1, APP, TBXT, CXCL6, GDPD5, EFR3A, FN1, PELO, HIVEP3, VXN, POU5F1B, NR3C1, TLCD3A, TBC1D7, MGAT5, CLK3, TPD52L1, RPA3, NEK7, CD28, RPH3AL, AGA, ZDHHC7, MYO18A, TNFRSF11B, CAPN8, TRIO, KLF6, AMOTL2, ZNF217, CTIF, STMP1, S100A11, TBCEL, HUS1B, CAPN14, PXDC1, COQ2, RS1, GSAP, KRT8, ROCK2, MB21D2, FRMD6, BTF3, KRT7, CAV2, CLDN20, SMAD3, GPR65, TECPR1, DDR2, SNX9, AZIN1, MET, CDON, ITGB8, PPP1R3C, NPAS1, PODXL, ABTB1, DAO, SLC38A2, ANXA2, ITGA6, TINAG, PDHB, PTGES, HOPX, EFEMP1, USP24, ACAN, NAV1, SORBS2, QKI, NRP2, KIAA0513, RASSF6

Column: NIHMS1514494-supplement-Sup.xlsx-Supplementary_Table_7-Overlapping_genes
Caption: chordoma cell lines, but not to 125 non-chordoma cancer cell lines (Fig. 1b and **Supplementary Table 1**)
Genes (830): ETV6, RIC1, KBTBD2, SOD2, CPQ, ANXA5, RAPGEF1, NFIC, FMNL2, PIM1, SLC39A1, WSB1, CCND1, MARCKS, TRIM8, TM4SF1, RAB11FIP3, FOXO3, COTL1, RNH1, RHOB, SRGAP2B, MTHFD1L, RGS3, SLFN5, PPIA, NRP2, NUMA1, IER5L, DNM3, IRF2, STK11, BCR, SIK3, CD58, EEF1A1, ABCB9, PKD1, CTSZ, STK35, OAZ1, B2M, MGST1, RELT, ELL, TNS3, FLI1, RARG, TSC22D4, BAG3, PRKAB2, CPVL, APLP2, GSN, ERF, UGP2, ITGB3, BCAR1, ATP1B1, RPS6KA1, RHOBTB3, EGFR, RHEB, SOCS3, SSBP2, DHRS3, JARID2, LAMC1, RHOH, XYLT1, NRIP1, SLAMF1, FHOD1, CDK14, NUCKS1, JADE2, MYL12B, MSN, ESYT2, HMOX1, DDR1, HAPSTR1, AKNA, DUSP4, BHLHE40, HIPK2, SMARCD2, RAD51B, HES1, TM4SF20, PKD1L1, MOB3A, SH3BP5, PTPN6, ARHGAP18, ITK, USP32, RASSF5, LSP1, SUSD6, ZSWIM6, KLF2, ATP2B4, FCGR3A, HSPA1B, UBTF, ZBTB16, KIF21B, SORT1, PNRC1, SMIM3, CSNK1D, CDC25B, SLC3A2, PTK2B, DDX3X, LYST, LCP2, RGS2, SKAP2, SOX9, NCOR2, PBX1, BCL3, TSC22D3, HIVEP1, CTSB, BTG1, H1-2, RREB1, CLTC, COLGALT2, EFNA5, PTGER4, KLHL21, PPP1CB, STIM2, ERGIC1, IRAK2, ABLIM1, MAP3K5, ZNF710, RHOQ, SSH1, DDX6, DOCK11, TCF7L2, IVNS1ABP, EHD4, NEDD4L, ZEB2, TNFRSF8, NINJ2, FOSL1, ALOX5AP, FAM78A, ARHGEF2, DAD1, HK2, BCL2L1, DNAJB12, MIDEAS, DLGAP4, TBC1D7, DNAH2, DNAAF9, SERINC5, NAV1, ETV1, S100A11, ARID1B, MAFK, SRGN, SERPINE1, TMEM217, ASPH, ARHGAP26, HIF1A, CEBPB, S100A10, FLRT2, SNX18, ERCC1, PAG1, FCRLB, STK40, COBLL1, IFFO2, TGFA, ZNF217, PHLDB1, UAP1, AHNAK2, MYL12A, PDE4D, RFX1, ARL4C, USP2, SRSF3, CD109, MICOS10, DYRK1A, MT2A, ATXN1, ANKRD44, ISG20, MYOF, EMP1, CUEDC1, UPP1, TAX1BP1, IFNGR2, HIPK3, LRRFIP1, B4GALT1, WWTR1, CPEB2, SORBS3, IL6R, BZW1, ACTR3, MAT2A, ADM, ABCC3, NEK6, NAV2, NT5E, EEPD1, RBMS1, NFKB1, GABARAPL1, SAMD4A, NIBAN2, PTPRJ, ATP9A, TNFRSF1B, KDM2A, IFRD1, ATP1A1, RFTN2, ARHGDIA, LARP1, HSPA8, OGDH, TRIB1, ANP32B, TIAM2, ZCCHC2, PPM1H, KRT8, IRF2BPL, RNF145, THEMIS2, ANKS1A, NUFIP2, HIVEP2, RAB20, CTDSP2, INO80D, NFKBIA, MGAT1, CFAP45, NDRG1, SELPLG, CDK13, LASP1, GALM, MIDN, CXXC5, ANP32A, ITPKB, SKI, PTPA, ZBTB7B, ITGA5, YPEL2, RORA, TLE3, GSG1, ZBTB7A, CALM2, TOB2, RUNX1, ENSA, FGF1, SAP30BP, THADA, UBE2D3, TBC1D10A, IGF2R, CBX4, VANGL2, PSAP, RBM39, GJA1, BRI3, MGLL, GPRIN3, ADTRP, GNG7, TNXB, WBP2, MSI2, RND3, BRD2, RNF19A, LMNA, AZIN1, MRGPRX3, FBXL5, SLC27A1, ITGB1, SSBP4, RXRA, EFEMP1, LPP, LRIG1, SMURF1, RAP2B, EFHD2, SLC12A7, IFNGR1, RALGDS, MAN2A1, PDE1A, FURIN, IL18, CIC, USP3, RBKS, ITM2B, SIN3A, FAM222B, ZNF608, SPAG9, KLF6, PRKCH, CREB1, PLD1, CASP8, DENND3, PIGV, JPH2, TTYH3, DUSP1, MAPK6, CKAP4, LIMS1, SPTBN1, SQSTM1, KCNE4, PIP5K1A, RCOR3, AGO2, SCAMP2, RASA3, PARN, CFLAR, FCGR2A, TMEM100, PPP1R15A, WNK1, UBE2H, ACTN1, ARHGAP25, PDLIM1, BHLHE41, SLC9A1, MAP2K3, KLF13, PJA2, GALNT3, ITPRIP, PPP2R5C, HOXA3, ZFAND5, CACYBP, MYADM, DYNC1LI2, IL6ST, GNAS, YWHAZ, LRIG3, FNDC3B, CHST3, ASAP2, MAT2B, H4C15, SMAD3, CLK1, ARPC2, DDIT4, ADAM17, ANKRD12, ZC3H12A, SLC15A5, CATIP, TGIF1, CDK6, NSMCE1, POU2F1, CRADD, FOXK1, LMO3, GTF2I, CHD4, WIPF1, ATXN7L3, SMARCA2, GPX4, CYRIA, MKNK2, CITED2, SLC15A4, SH2D6, EHD1, VEZF1, ACTN4, IRF1, STK10, TK2, KRABD3, TRAF1, SH3BP2, MAPKAPK2, FAM53B, NAGK, CNOT8, CRIM1, RAPGEF5, GRK6, ERC1, ENO1, HNMT, CAPG, LAMA4, FMNL1, ITGA3, NFE2L1, ARFGEF2, PLXNB2, C1orf198, FOSL2, MICA, SPG21, PIM3, CA12, COL6A3, ZC3HAV1, NUPR1, BAZ2A, VOPP1, TGFBI, TXNRD1, TTC7A, FAM107B, SLC7A5, STAT3, GOLPH3, SDCBP2, ARHGEF17, CSNK1E, TIMP2, PTP4A2, LOXL1, MLLT6, MTHFR, ZC3H7A, HNRNPLL, TKT, ATP6V0A1, DIDO1, PTGES3, MSL2, NR4A2, DUSP22, RIN3, MAP3K14, CDC42EP4, IQSEC1, ATG16L2, ANKRD28, ARID1A, CHST11, TMEM140, ARID5A, SDC4, ZYX, TRIM25, CD63, PHLDA1, ANXA11, MACC1, KCTD5, SMAD7, FMNL3, KLHL29, HERPUD1, VPS37C, BCL9L, TFEB, CD164, PHF20, WBP1L, PTP4A1, SERPINH1, RASSF3, KLF10, IL16, THRA, ENC1, TPM4, RUNX2, ZNF395, TNRC18, EPC2, ARL6IP5, TBXT, KLHL26, PER2, PLOD2, SREBF1, COL2A1, CELF2, TAGLN2, PXN, STK17B, SYNPO, EGFLAM, TRIL, GSAP, TNFAIP8, LRP1, SPIDR, NEK7, USPL1, ADAM19, ATP6V0C, APPL2, DPYSL2, IFITM3, ZMYND8, SPRED2, DAB2, ALCAM, LAPTM5, NFE2L2, PKM, VPS13D, RAB11B, ALDOA, FIGN, PHF12, PPP1R3C, SH2B3, HNRNPU, IQGAP1, ZMYM5, CD81, SLC22A23, DDAH1, GNAQ, DYNC2I1, CCNL1, DUSP5, KDM6B, DLGAP1, LMO4, TSC22D2, SLC22A4, NR3C1, DDR2, CCDC97, PACSIN2, CAV1, EPAS1, FBXL13, SGK1, ACBD5, POLR1A, RHBDF2, PLEKHA2, XPO1, GAB3, LGALS3, NFATC2, PGS1, LDHA, CMTM7, PLEKHM1, AEN, MEF2D, ALKBH5, CDKN2C, POU3F3, SCNN1A, TENT5A, ITGA1, WTAP, MYH9, MXD1, PTMA, GAB2, PIK3IP1, WDR26, CTIF, VXN, FKBP5, HDGF, PPP1R9B, PFKFB3, MAP3K8, CDK17, DNAJB1, ID4, NOD1, CCDC80, ABR, CSK, SPRY2, STOM, BCAN, PXDC1, PPFIBP1, IL10RA, C1QTNF1, AGFG2, PTPN12, TRIB2, TRIO, TPM3, PDXK, EGLN1, MAF, MBP, TRAM2, KCNN4, NAMPT, WWP2, SLC25A37, ITPR1, PLEKHO2, CCDC57, TRPS1, MACROH2A1, N4BP1, VEGFA, HSPB1, PTPN1, DUSP7, TRIM47, LONRF1, EPS8, CSNK1A1, SUN2, TBC1D2B, PMVK, CYP11A1, IRS1, BTN2A1, KRT18, PRKAR1A, RNF149, KANSL1L, SPRED1, KLF9, KIRREL1, ACTG1, PDE4B, XBP1, KCNK2, ADSS1, GPD2, ZNF267, AGK, FGGY, MLXIP, MAP4K4, ALDH3B1, BCAS3, PHLDA3, TBC1D8, GNA13, PLXNA2, CDKN1A, BCL6, TES, ARF1, WFDC3, NFIL3, TANC1, ST3GAL1, ACTB, HSPG2, ETS1, ZC3H4, CPEB4, NABP1, TTC7B, MAML2, SLC6A6, NFIX, PICALM, GALC, GNA12, ROCK2, COA1, EVL, GLS, AFF1, YBX3, WEE1, FBXO11, ZBTB20, CAPZB, SP3, PDE4DIP, AMOTL2, RHOG, NOTCH2, C1QTNF3, UBC, LITAF, CYTH1, USP47, ZMIZ1, LRP5, ANXA2, MDFIC, HSPA9, DCTN4, ZFHX3, ARF6, IER5, DIPK2A, SLC38A2, LEPROTL1, SCRN1, LMX1A, ATP6V1B2, PAWR, KLF7, NBPF9, CERS2, PTTG1IP, CD44, NINJ1, SDC2, HDAC7, ITPRIPL2, C5orf15, HEXIM2, MYEOV, GSTO2, S100A2, RFX3, ZDHHC7, GZF1, PPP1R15B, IRF2BP2, CSRNP1, TBC1D15, LZTS2, MYO9B, IL1R2, RNF130, FOS, NCK2, SMAP2, ARRDC2, INPP5D, LDLR, ASXL1, TSPAN14, RAB11FIP4, HPCAL1, RAB3B, B4GALT5, CUBN, MXI1, VIM, PLB1, SIGLEC9, VAMP5, DUSP6, EHD3, ACAN, RAPH1, UQCC1, GYPC, TNK2, CREB3L2, UCK2, FOXD1, NAB2, IQGAP3, SH3GL1, GTF2IRD1, ABLIM3, VMP1, EVA1C, ATN1, RTN4, SASH1, BMF, TOB1, ANKRD40, FOXO1, PECAM1, RANBP9, NEDD9, C6orf62, BAZ2B, GNAI2, JOSD1, FN1, RPRD2, CSPG4, CDH11, PHC2, GPBP1, HMGN4, NIPBL, AVPI1, GLUL, JADE1, ITGB5, FANCC, WDR74, ATF4

Column: NIHMS1514494-supplement-Sup.xlsx-Supplementary_Table_8-Gene_ID; NIHMS1514494-supplement-Sup.xlsx-Supplementary_Table_8-HGNC_symbol
Caption: chordoma cell lines, but not to 125 non-chordoma cancer cell lines (Fig. 1b and **Supplementary Table 1**)
Genes (25): WEE1, TUT1, NUP205, SRSF10, ARCN1, SOX9, MUS81, SART1, CDK6, RFC5, WWTR1, SNAPC1, EGFR, TGFBR1, RPLP0, TFIP11, ATP6V1B2, VPS13D, NAA20, BRD4, TPX2, TBXT, SAE1, BCL2L1, EIF6
